Gene lists read by software from the paper's tables and supplementary files (Rummagene). Names were converted to human gene symbols, whatever the organism studied; row order is not kept.

Genes (1400): KLHL24, TRIM58, EIF2S3, IFI16, CREB1, INO80D, SRSF10, BOD1L1, MBTD1, MYLIP, AKAP13, HLA-DOB, SLC25A4, GPATCH8, KHDRBS2, PRDX3, SCRN1, HLA-DMB, SLC4A7, SYPL1, MTHFD2, ARHGAP32, PPFIBP2, KCNK6, SP140L, RSU1, WDR70, BTG1, UAP1, CD83, BMP2K, PCBP2, TXK, SIPA1L1, SH3BGRL2, MAP3K8, TBC1D1, SSPN, ESAM, SMARCA2, STT3A, SLC9A7, ZNF43, MECP2, IER2, RPS20, ATOX1, LNPEP, GNB4, ACADVL, TSPAN33, ZFP36L1, CAPN2, TRIR, ANXA1, USP24, DAPP1, TC2N, CD38, HLA-DQA2, LEF1, IKZF3, PLEKHA1, INPP4B, TRAPPC10, CD59, CD82, SAMSN1, TBC1D9, CYFIP2, KMT2E, DMXL1, S100A10, FBXO11, IKZF1, DENND6A, TMEM131L, PRRC2C, TXNDC11, NSD3, CADM1, CD72, BACH2, INPP4A, TNKS, SLFN12L, CUL3, TNFRSF13B, SPCS3, SRPRB, ANKUB1, ZNF644, UBE2J1, HLA-DQB1, LBH, RFX3, PRKCA, VPS13C, SRRM1, SAR1B, CASP3, MYO9A, ZBTB10, ODC1, MTM1, KDM4C, XBP1, CYRIB, FUS, NCF1, CTDSPL, ATP1A1, LPGAT1, IER3IP1, CAMK1D, PAG1, GPSM3, TRIM22, YPEL5, PTPN1, PDE7A, KLF10, PLCL2, CDK2AP2, CCNI, DNAJC3, RILPL2, GARRE1, TUBA1A, AP1B1, PTPRK, NKG7, CDK6, PLPP5, TIMP1, PPP4R3B, SNX10, NFKB1, TPM4, TRA2A, PKIG, HLA-DRB1, LCP2, CTSH, ZBTB44, TCF4, PRKCH, PYHIN1, CREBRF, ADAM19, ATP8A1, PIK3CD, TCP11L2, FAM107B, SLC39A7, LMAN2, GYG1, CLEC2D, GCNT1, ZNF593, PNN, TAF7, SELENOS, SESTD1, SIL1, PDE3B, SEMA4A, EPC2, SNN, NUP98, TMEM156, BTK, HCST, EPC1, INPP5D, PTPRJ, HSPA5, SCARB2, HNRNPDL, GRN, CDCA7L, GNG7, ZNF254, SKAP2, HSPA8, USP8, SP4, TNFRSF1B, USP15, ADD3, SRSF7, NOTCH2, MPHOSPH8, MYO1D, TMEM208, MEI1, JADE3, MEF2C, CEP95, KPNA5, TSHR, FOXP1, GNA13, ACSM3, ARHGEF7, NUGGC, CCDC91, ETS1, STX7, SPATS2, PCDH9, HNRNPH3, PTEN, JAZF1, VAV3, SHISAL2A, GIMAP5, GANC, ANKRD13A, TMED8, KDM2B, EIF3D, RASGRP3, EPS15, CCDC6, DOCK10, STAMBPL1, MICAL3, ATAD2B, SELENOH, ATF7IP, RC3H2, RABGAP1, FCER2, ADGRE5, GPAA1, PDIA6, ZNF160, ATM, LIME1, SMIM14, GZMM, CDKN2D, HLA-DQA1, RAPGEF5, SCAF4, MORC3, C1orf162, RNF11, SMAD4, MTURN, TNFAIP8, C1GALT1C1, SLC25A5, RABEP2, PLAC8, SMARCB1, RAPGEF6, RHOH, DDOST, PRAG1, HLA-DOA, HLA-F, GUCD1, TRIB1, SIPA1L3, FCER1G, SDK2, ARHGAP25, COL19A1, CTSD, ARSA, GSAP, CHST12, AQP3, UQCRQ, NMRK1, SYN3, CAST, FAM120B, STIM1, TSHZ2, ABLIM1, PSMB9, WDFY2, KDM7A, OFD1, CIAO2A, REXO2, SEC61A1, THBS1, FAF1, RGS10, WARS1, MT-ND4L, FAM3C, CHID1, DYNLL1, SMDT1, SRPK2, BAZ2B, SRGN, SAV1, MPIG6B, CD200, AIM2, AUTS2, FBXW11, TMEM131, SECISBP2L, FAM177B, DNAJC1, MANEA, SLC16A7, DOCK5, PIGB, RNASET2, PIBF1, PHC3, TSC22D1, NXPE3, DDX17, SDF4, HIGD2A, PTBP3, TPM1, CIRBP, THRAP3, LMAN1, ANKAR, UST, ARAP2, DDAH2, CR1, GP9, COTL1, HGSNAT, COBLL1, GEN1, ANXA4, BLNK, SPECC1L, RBM39, IFITM2, ATR, TLE5, BANK1, RCBTB2, ZNF91, SCML4, PRDX4, NUCB2, COP1, JUND, DAAM1, N4BP2L2, NFKBID, DOP1B, UBA5, PNOC, CALU, CRIP1, PLEKHO1, CDK13, NAAA, FXYD5, CEP120, CXXC5, RUBCNL, FERMT3, ZNF721, BID, CLU, RAP1GDS1, KCNH8, LYSMD2, BIK, PNRC2, NR3C2, ABCB4, EZR, BIRC3, STOM, GLDC, ANKRD11, IL32, CAVIN2, CENPC, INPP5A, LRCH3, RRBP1, TSTD1, MCOLN2, NDUFAF6, HIPK2, RBM26, DENND11, PRKD3, STEAP1B, RAB31, VPREB3, WAC, FBXO21, RAD51B, IL4R, BCL11B, FNDC3B, DUSP1, SP100, CHCHD10, SIK3, ANXA2, CRELD2, PCSK7, ARHGAP24, APBB1IP, ZBTB35, CELF2, UBXN1, DSTN, CAMK2D, SCN1B, CD52, HSP90B1, PIKFYVE, NRIP1, FCGR2B, POU2F1, SF1, UVRAG, CARD11, CCNY, JCHAIN, PSME4, UBE2E2, CHD6, DEPDC5, AMN1, IQGAP2, CLMB, CD40, ZBTB18, SLCO3A1, LAPTM5, RPN2, RESF1, ATP8B1, AAK1, SELL, ERLEC1, PHTF2, NEMF, CALM3, P2RX5, CAV1, PEAK1, GLRX, ERN1, SLC38A10, ZNF708, LAP3, ERP29, CD2AP, SSR1, PKM, MOB3B, ARID5B, IRF8, ZNRD2, TNRC6A, CST3, ALOX5, CSNK1G3, SEMA4B, PTPN6, PRPF8, TOMM7, FAM13B, ZNF439, KDM3B, TXNDC15, ZBTB20, PDE4B, SECISBP2, HSP90AB1, MYCBP, PRDM4, CDKAL1, ARHGAP26, SEL1L3, ITGB3, PNPLA8, STIM2, LRRC59, IGF1, VAMP2, TUBB1, SURF4, HERC1, MYO1F, WASHC4, USP12, ELF2, FBXW4, LAMTOR1, MAST4, MANBA, TMED9, ILK, LSP1, DHX9, DPYD, METTL16, TBC1D5, LPP, GORASP2, SOX4, SESN3, PPM1K, RB1, RAB30, CLECL1, ANK3, SLC38A5, NIBAN3, EIF4A2, HLA-DRB5, CD79A, SELENOW, P2RY14, ZC3HAV1, RABEP1, CD22, FAM117B, FYB1, APLP2, ELF1, CLEC16A, B4GALT1, CD99, ADARB1, TMEM123, SH3BP5, YTHDC2, HLA-DRA, RPN1, PPDPF, SMC6, PF4V1, CIITA, PLEKHF2, ARF4, EBF1, ACAP2, JAK1, C12orf42, TTC9, SAMHD1, ISOC2, SEPTIN7, MBNL3, S100A4, FRS2, UBR1, MAP4K1, AP1S3, COMMD6, SYF2, YWHAZ, MBP, ITSN2, BCL11A, HHEX, ACP5, DENND4A, NCK2, DIP2B, ANAPC16, SYK, DNAJB11, RPL4, PTPRA, ATP10D, RGS18, IMMP2L, SOX5, KDM5A, ADK, NIPBL, SELPLG, CHD2, TIMM8B, PPP3CA, ZCCHC7, DGKD, KCNQ5, KDELR2, RCSD1, SESN1, PTGS1, HSPA13, SSH2, KYNU, SNX9, ZNF506, SELENOF, HMGN2, CD24, CD81, PDIA4, STK17A, ARHGAP18, CCR6, BLK, ARL6IP5, VEGFB, TRIM33, PKHD1L1, ROCK1, AMFR, COPZ1, KAT6A, TMEM243, POU2F2, NRGN, IDH2, DOCK2, MYCBP2, TSPAN3, PCGF5, ITPR1, PDCD4, AIF1, CLIC4, NUCKS1, ABCB9, TMEM40, POU2AF1, KLF12, SEPTIN6, SAMD3, L3MBTL3, SNX8, IL7R, ZNF292, APPL1, NCOA7, CKAP4, NUP153, TFEC, FCRLA, SNX2, CHD9, DYM, CAPG, CA2, TAPT1, SCAPER, FNBP4, YIF1A, PTBP2, UCP2, WDFY4, COG5, NOP53, ZNF430, RHEX, CASD1, ROMO1, USPL1, TCL1A, PLD4, RNASE6, P4HB, LCOR, NT5DC2, XYLT1, THADA, PPP1R14A, NEIL1, ST3GAL5, MALT1, URI1, LRRFIP1, TRIM5, FBXO33, CORO2B, GUSB, OSTC, TPI1, DYRK1A, MTMR10, SEC24A, ORAI2, SNX22, TCF12, GNG11, DENND5B, CCL5, PF4, NME1, SLC40A1, PLXDC2, RUNX2, SORL1, WDFY3, REV3L, FCRL3, USP9Y, FDX1, NR1D2, PDLIM1, PARP14, ARIH1, LY86, TRIM13, MLEC, RNF216, PARP15, GRAP2, C1orf56, NUB1, MBD4, ARPC5L, ABHD17B, CDK19, PCM1, TAF15, ZHX2, HTT, ZNF860, UHRF2, KIAA1328, NSA2, NANS, IFI30, IL7, VAV2, PRKACB, FABP5, SRM, SETX, FNIP1, BRD4, MCTP2, CLEC17A, MYL9, CD96, MCUR1, BPTF, ISCU, SMAP2, MZB1, PIK3AP1, ANXA7, ST6GALNAC3, PRKAR2B, AKT3, ZFP36, LAX1, ABR, TNIK, SEC62, OSBPL8, CTTN, SFMBT1, LIMS1, CCDC167, LRBA, RAB5IF, TFEB, NUCB1, MAPRE2, ACTN1, PCED1B, ST6GALNAC4, PPM1B, NIBAN1, CALHM6, PHF20, TNRC6B, CBLB, TLK1, GNAQ, NHERF1, GAB1, JUP, BIN1, SMURF2, LYST, TCOF1, PIK3IP1, ANGPTL1, ARFGAP3, VPS13D, GMPR, IL6R, H3C10, STAG1, PNRC1, HDAC9, GATAD2B, SLAMF6, TRABD, TRPM7, CD2, DRAM2, CRYBG1, PIM2, HIF1A, MBD5, ITGB1, PLA2G12A, PLAAT3, AARS1, IPCEF1, LARGE1, BRD10, AVL9, SON, RIPOR1, FCRL1, STAG2, MXI1, F13A1, PDE7B, TMLHE, MT-ATP8, KLHL5, LARP1B, LAT2, TMEM154, PARP1, KCNQ1, BACE2, XPO1, MSI2, VCL, HCK, HLA-DPA1, SNX3, ELL2, MANF, PRRC2B, ZBTB16, PTK2, VSIR, LCK, PGRMC1, VPS37B, RSF1, CD247, R3HDM2, LYN, ACRBP, ADAM28, TYROBP, ZNF83, PDXK, PAK2, YBX3, SSR3, PITPNM2, PHKB, MKLN1, COL4A3, TRIM44, TPST2, CD3G, SYTL3, BEX3, USF3, STRBP, HERPUD1, E2F5, TRAF5, MCL1, ARID3A, MMD, PPA1, LRCH1, RICTOR, CNST, AP3B1, DAZAP2, TLN1, B4GALT3, KIAA0040, TTC17, SENP6, SNTB1, DEK, VCAN, RYK, UBAC2, AOAH, DCPS, LMBRD1, ITM2C, GZMA, EEIG1, SPN, CMTM5, NUP88, OGA, NUP160, PDIA5, PIK3CA, CD55, RPS4Y1, PLEKHA2, UBE2R2, MYDGF, CEPT1, NAP1L1, NT5C3A, TAF1D, ABCA1, LTB, DNMBP, WWP2, AIDA, TXN, PAPSS1, SPG11, MYO1E, USP34, PIP4K2A, CNR2, SEC14L1, MTPN, SETD2, SLC3A2, CST7, TYMP, DOCK11, APP, SLC49A4, PHPT1, TNFRSF13C, CCDC32, CSGALNACT1, DCK, TAP1, SREBF2, KLF2, SEC11C, SAMD8, ZNF274, MAML3, HIP1R, GGA2, WDPCP, ARB2A, C19orf33, PMEPA1, TGFB1, LGALS3, JARID2, SNX29, REL, RNF38, GP1BB, PHF3, PPP6R3, PRDM2, MAP4K4, MACROD2, RBMX, CD7, CXCR5, PDS5A, IDI1, SP140, CAMK4, TANK, DDX6, TXNDC17, GLO1, TTN, FLNA, GPR18, IGF1R, TNS3, ARID4B, ST6GAL1, CEP128, PRDX6, CNTRL, CMSS1, CHD1, ZNF766, SDF2L1, SP110, PLP2, ZMAT1, TRAK1, CD47, VPS41, INO80, POLD4, LSM7, RSRC1, IRF4, CD27, NFATC3, PPP1R16B, TAGAP, TOX, FNBP1, PAN3, KDELR1, UTRN, EFCAB13, EML4, SGPP1, RHBDD1, FIG4, NEK7, RNF138, GAPT, CCR7, GMPPA, STK24, PSAP, CYTH1, HLA-DMA, CYRIA, AFF3, DTNBP1, ZNF148, STK4, BBS9, PHACTR1, CEBPD, RAB4B, SCIMP, TUBA4A, SENP7, CNPY3, TGFBR2, PRKDC, SMAD3, FKBP11, PHLPP1, SEC24B, DPEP2, ZBTB38, ERGIC3, PRDM1, MTSS1, TOR3A, TNFRSF17, TSC22D3, ACTR2, FCMR, RRAS2, RASGRP2, SSBP2, IQSEC1, SCAF11, SPOPL, EXOC6, PBX3, CD320, ESR1, ASH1L, CCSER1, ZNF318, ZNF638, ALG5, HECTD4, C12orf75, HERC4, CPED1, MDM4, PPBP, TLR10, EIF4G3, FGD2, ATXN1, ANKRD44, SNED1, NR3C1, ZNF736, BCL2A1, STK17B, ANXA5, SNCA, SMC5, MGAT4A, TUBB6, RNMT, AEBP2, SEC24D, COPG1, SWAP70, TSPAN13, CWF19L2, TTC14, ZNF431, CD37, UPF2, RORA, RAB11A, BTLA, HLA-DPB1, ZFAND3, BICRAL, PLCL1, TPK1, RNASEH2B, CCDC50, PHF14, GNB5, RNGTT, HVCN1, SLC38A1, FAM53B, MAD1L1, SIMC1, ADNP, ATP2B1, HMBOX1, FOXO1, PKN2, TRAM2, FCHSD2, ABCG1, MAN1A1, RASA1, MTMR1, DNAJB9, TXNDC5, TNRC6C, ARGLU1, COMMD10, SHOC2, CD3D, LBR, CNKSR2, MGAT2, ARHGEF18, ITGA2B, OSBPL10, PLAAT2, SLAMF7, TBC1D22A, PUM2, NCOA4, DOK2, PITPNC1, CYB5R4, SVIL, SLC25A6, CREBBP, PLEK, FBXL17, MGAT5, DERL2, GPBP1, AFF4, GPRIN3, QRSL1, CHPT1, GPR183, IFI27L1, MS4A1, BCAS4, EIF2AK3, USP25, EVL, AHNAK, RSRP1, CIB1, TENT5C, NDUFB6, KMO, HIP1, CRLF3, HEATR5B, AKAP19, CXCR4, CASK, PTCRA, CDK14, MPP1, GMPPB, EIF3E, GNA12, SPIB, RALGPS2, THEMIS, PCMTD1, CFLAR, FCRL2, LYL1, RFTN1, RLF, UTY, PLEKHG7, TRAF3, RAB8B, PABPC4, COL4A4, TCEA1, SLC35B1, TECR, USP6NL, DDX3Y, ZEB1, AGPAT5, FARP2, TBL1X, TRAPPC9, SEC13, SEC61G, CLEC1B, CCDC191, H2AC6, ZNF737, PIP5K1B, CITED2, MDFIC, MEF2A, ARL15, CHPF, BRAF, ZCCHC10, NFATC1, SLC8A1, CISD2, MRPL36, LIMD2, CCND3, TMED2, BDP1, NIN, WIPI1, MAP3K7CL, KLF6, ABCB7, COPB2, PRKCB, ARHGAP17, ZNF107, SGMS1, DERL3, EDEM2, TLE1, ZBP1, TENT2, CD3E, LCLAT1, LDHB, TRIM38, SKAP1, CORO7, RFX7, MGAT1, ZDHHC21, RTN3, TREML1, CPNE5, CYB561A3, NEK6, BTBD9, BCL7A, ZMYM2, CEMIP2, YWHAH, CHD7, PAWR, JUN, PDE8A, CD19, ZNF141, RPS6KA3, LUC7L3, RBM47, CLASP2, CTSA, EAF2, ZNF331, DERL1, PACS1, CD53, CMTM7, JMJD1C, SRSF5, ATP6V1G1, HDLBP, MARF1, PAX5, STAT4, RBM27, DIAPH2, SCAF8, IKZF2, GCC2, MARCKS, GIMAP4, PALM2AKAP2, RPS6KA5, TEX9, PREB, PRDX2, NCOR1, CD9, SCN3A, TRIO, WDR45, PPIA, SETBP1, SYNGR2, SPIDR, ELL, FRYL, GIMAP7, ELMO1, PPP4R3A, MAP3K1, RIPOR2, NLRC5, SLC44A1, IFT57, L3MBTL4, CD69, CDC40, ITK, ZFP36L2, BLOC1S2, FKBP2, RPL22L1, RAB32, PSIP1, CD151, EIF1AY, ERICH1, SH3BGRL, ELOVL5, RERE, TPD52, RUNX1, MAX, HYOU1, BBX, ARID1B, EIF3L, ITGB7, CNOT6L, VPS13B, TUT4, SPARC, BCL2, EEF2, KLF9, CD79B, SLC39A10, MAP3K2, ADD1, CANX, DDX24, CLPTM1L, PXK, MAML2, LGALS1, ICA1L, UBE2D2, YLPM1, RBM38, TAF1, VRK2, EAPP, HM13, STAP1, TASOR, MAPK1, AGO2, PRKN, VOPP1, P2RY10, FKBP1A, CLDN5, S100A11, PNISR, PRKCQ, TMEM167A, SLC44A2, MARCKSL1, RNF145, PLEKHG1, IL10RA, PRKCE, PLXNC1, RNF19A, GRK3, ZNF33A, P2RY8, ISG20
Column: gutjnl-75-2-s002.xlsx-B_cells-Supplementary_Table_2_List_of_signature_genes_for_each_cluster_in_B_cells

Genes (851): MNDA, NPC2, VMP1, GCA, NRGN, MTSS1, CD79A, C1orf56, CTBP2, CCDC88A, CD3G, TXN, TNFRSF13C, TAGLN2, VCL, LCN2, GSTK1, GRAP2, TSPO, DMXL2, RBMS3, PRF1, LIMS1, PPBP, SDF2L1, TCF7L2, EAF2, ANKRD55, HSPA5, SH2D1B, DUSP2, LIME1, H2AC6, TMEM156, TRPS1, PAM, STAM, CALHM6, PROK2, HNRNPH1, A2M, POU2AF1, RETREG1, MATK, CDK14, RTN1, PRDX4, ARID5B, PZP, LDLRAP1, H1-3, C12orf75, IFI30, CCDC50, MYL9, BICDL1, CLEC1B, PELI1, RNF144B, PSMA1, GZMA, NCAM1, CAVIN2, SAMD9L, RNASE6, MS4A7, SEC61B, FHIP1A, ID2, BCL11A, DOCK5, IFITM1, LILRB3, PPM1L, PRKX, C1QA, DTHD1, OSBPL1A, S100A9, MKI67, PADI4, ATP5ME, SYNE2, GIMAP5, THEMIS, PTGS1, BPI, KLRK1, MAL, RORA, TCL1A, CREB5, EIF4B, RAPGEF2, ALPL, AK5, SRSF3, AKT3, KLRC1, GBP5, RUNX1, DENND1A, RTKN2, MAP3K8, SPON2, SPOCK2, OLFM4, GAB2, GIMAP4, FCER1G, MS4A1, KCNQ5, ZEB1, PLEKHG1, FLT3LG, HSH2D, STXBP5, LEF1, TUBA1B, FXYD2, GAS7, FCRL6, PRELID1, CEMIP2, JAZF1, CLEC4C, LDB2, TTC39C, PDGFD, SPIB, PRKAR2B, FCGR3B, PFKFB2, CCNL1, SEPTIN6, ODC1, SAT1, FHIT, CD14, BNC2, INPP5A, SLC8A1, PIK3R1, CCR3, CSTA, ADAM28, TTN, CYP4F3, LRMDA, NCOA1, FCN1, MCL1, ALDH2, SLC38A2, ETV6, WDFY3, AFF3, PTGDR, PILRA, SEC11C, PAX5, SERPINF1, ETS1, DOCK10, RUBCNL, MPEG1, GNG11, HLA-DPB1, HLA-DMA, HLA-DRB1, LAIR2, SNRPB, SNRPG, CSF3R, YWHAH, PTCRA, BACH2, SESTD1, SAMSN1, EIF2AK2, SWAP70, ALOX5AP, STAT4, SBF2, ZDHHC19, PLXDC2, NDUFB1, LYAR, PSMA4, SAMD9, RNF157, ANTXR2, MAML2, ARRB2, LILRA4, FCER1A, ATP8A1, CTSD, CHST11, IL12RB2, ADK, IKZF2, GZMK, ARHGDIA, GZMM, MPP1, EIF2S2, VAV3, ANXA3, NELL2, GP9, DUSP16, OAS2, B4GALT5, XBP1, FCRL1, FOXP3, CTLA4, RGS10, QKI, CEP78, CD27, CAMK2D, USP6NL, MRPL52, CR1, ERG, ARHGAP45, OXNAD1, KHDRBS2, CEACAM8, ZCCHC7, NCALD, EFHD2, CBLB, IFIT3, SIRPG, TLR2, MYC, PGD, TUBA4A, CEP128, NAP1L1, ACSL1, PDLIM5, PNPT1, HSP90B1, EDA, UBE2E2, CRPPA, HLA-DQA1, HNRNPK, LMAN1, NOP53, TMEM245, UBE2H, ARG1, TYROBP, CLEC2D, TIMP1, EBF1, BRI3, MAML3, CYBB, NFKB1, THSD7A, NDFIP1, SMYD3, MAP3K7CL, CRISP3, OSTC, ITGB1, YES1, ITM2C, PPP2R2B, CD79B, NCF2, CD247, HIVEP2, TMTC2, KCTD12, CASP1, CD1C, AREG, CTSW, MGAM, XAF1, ADGRG1, ICOS, KLRC3, MX1, CEBPB, ARHGEF3, UGCG, KDELR2, SYNE1, UBE2J1, CTSB, DUSP1, HOPX, OAS1, IL1R2, ZFP36, LTF, TYMP, MIF, XCL1, KLRC2, CSGALNACT1, PRKAG2, TNIK, ME1, HLA-DRB5, AQP3, AP3M2, S100P, TPD52, CALR, BIRC3, RAB27A, FGFBP2, CDV3, DEFA4, LGALS2, FAM117B, CXCR2, MCU, NEXN, GBP4, PRKCA, PARVG, LYST, CENPP, H2AZ2, STMN1, ITGA2B, MME, THBS1, FCMR, S100A11, PTEN, STK39, CD36, TGFBR2, ATM, CPVL, RCAN3, FPR2, CLDND1, AIF1, CCL5, HDC, SPIDR, APP, MMP9, WARS1, RETN, CUX1, SERPINA1, RALGPS2, CFD, CEBPD, RASGRF2, LRRC25, AP1S2, MLLT3, TUBB1, AHR, DEFA3, GNG2, MMD, CST3, PDZD8, CD8A, ABCC1, ADGRE2, CAMK4, LDHB, XPO6, PITPNC1, EVI5, CEACAM1, MS4A6A, SSR3, IL2RA, RHEX, EIF4G2, NAMPT, ABHD5, GNPTAB, GNG5, CAMK1D, MYOM2, PPP1R9A, DDX60, CD163, GNAQ, CLU, RUNX2, IL7R, GSTO1, MDFIC, SYTL3, MBOAT2, RBX1, LYZ, TPM4, H4C3, GNLY, SLFN12L, CD2, ABHD17B, TFDP2, TREML1, UQCRB, HMOX1, STRBP, PSAP, SAMD3, STOM, MEGF9, ARL4C, GIMAP1, CARD11, GRK2, FMN1, BACE2, JARID2, FAR2, DPP4, PLEKHA5, CD38, RGS18, C5AR1, PLBD1, JCHAIN, ATP5F1B, CMC1, S100A12, H3C10, ISG20, CD28, CD3E, IFI6, HIVEP3, TXNDC11, CPPED1, SEC61G, AFF2, NUCB2, LST1, BLK, HVCN1, CX3CR1, TRIM22, RAPGEF6, GPR183, GABARAP, IL1RAP, NFATC2, IFIT1, ITGAL, SLC24A3, STT3B, IL1R1, ADAMTS2, KLRD1, CMTM8, EML4, SRSF2, IFITM3, GRK3, CCSER2, NIBAN1, MCUB, TNFAIP3, SLC11A1, NRCAM, ARHGAP24, HMGN2, SESN3, STOX2, PGLYRP1, ENPP3, FOS, IRAK3, CASK, DAPK1, BCL6, IL6ST, FCER2, ATG7, MMP8, MAFB, GIMAP7, LILRB1, PLD4, RPN1, MCTP2, GPHN, CSF2RB, SPI1, TRADD, TKT, AP2S1, PTPRM, ABCA13, TNFSF13B, PTPN6, CCSER1, PCED1B, PRKCH, SYTL2, ITGB8, ELL2, CST7, MPIG6B, DOCK4, KLRF1, KCNJ15, AHNAK, HMGB2, RNF149, DEK, SLPI, PCDH9, HLA-DRA, KLF12, AUTS2, MACROH2A1, NASP, MGAT5, TBC1D9, RSAD2, TBC1D4, AKAP19, F13A1, RHOH, CDC42SE1, PPP1R14B, MTURN, TESPA1, NKG7, HCST, DENND5B, RIGI, FLT3, PDIA6, RPS26, PTGDS, TCF7, CLIC3, ABCB1, STXBP2, INPP4B, MYDGF, HERPUD1, BANK1, SLC2A3, HLA-DPA1, RUNX3, CD177, MYB, AOAH, C12orf57, CAPNS1, SEMA3C, CPNE3, CD68, CD96, SELENOS, IRF8, DERL3, AGFG1, NAIP, GPCPD1, HERC6, CLEC10A, RAP1GDS1, GSTP1, CCR7, SNED1, FRY, CD22, LILRB2, RNF125, TENT5C, FCHSD2, BLVRB, BAZ1A, COLQ, HAVCR2, G0S2, AGAP1, EMB, ALPK1, TNFRSF1B, ASPH, LDLRAD4, FCGR3A, TTC38, GYPC, EIF4A1, OAS3, SOX5, NR3C2, ZSWIM6, NLK, GNG7, GRN, TNFRSF17, TMEM40, NCOA4, TBC1D8, PRKCE, CLC, DBI, DIP2A, FPR1, LRRC8C, RPS17, CD99, COTL1, UBE2L6, P2RY8, CYRIA, SETBP1, ZEB2, KLRG1, GATA2, SERINC5, PLCL1, STEAP1B, MXD1, LIMK2, PID1, CYSTM1, IFI44, GZMB, FGD4, PCNP, AKAP12, SOD2, ST6GALNAC3, ACRBP, ATP6V0B, ZMAT4, ARHGAP4, TXK, ADAM12, AZU1, SLC25A37, PARP9, DACH1, SNX9, MZB1, PRKN, ELANE, EPHB1, OGT, STAT1, NME2, PTPRK, CCL4, CCR6, CD7, OSBPL10, PDLIM1, TNFSF8, CD3D, FKBP11, KYNU, L3MBTL4, PLCB1, PDIA4, MCEMP1, CLEC7A, ATF7IP2, ANK3, CD8B, MYL6, WDFY4, RNF24, SKAP1, IRF7, SPATS2L, CD24, TRAT1, ATP10D, LTB, AQP9, TBXAS1, TC2N, TGFBR3, MARCKS, PGM2L1, CDKN1C, HDAC9, VNN2, MYO1D, ATP6V0C, DYSF, TLN1, CD69, PF4V1, TXNDC5, CA8, PLCG2, CYP1B1, NUMB, LGALS1, ITPR1, BACH1, ATP8B4, CSTB, BCL2, LY6E, BST2, SEL1L3, EZR, C1orf162, ERN1, TIGIT, MT2A, HERC5, MEF2C, SPARC, HLA-DQB1, IFI44L, EPSTI1, NCR1, PYCARD, SORL1, DDX39B, NAP1L4, ITGA6, LRRN3, ANXA5, HCK, PFKFB3, CMTM5, GP1BB, MX2, IRF4, GLCCI1, FERMT3, GAPDH, PAG1, S100A8, PHACTR2, PRKCQ, CD74, MS4A3, APBA2, LARGE1, APLP2, TCF4, LGALS3, BASP1, GZMH, KLRB1, PECAM1, XCL2, GBP1, TRABD2A, RAP1GAP2, JAK2, SUPT3H, CTSS, IL32, SIPA1L3, IL2RB, PSME2, TSC22D1, C1orf21, IGFBP7, FMNL2, CSF1R, LEPROTL1, PTPRE, TSHZ2, PIK3IP1, IL3RA, ZFAT, UST, ODF2L, RUFY1, RBM47, VCAN, NIBAN3, BRD7, MAPK14, SLC4A10, TOX, SYK, PF4, PYHIN1, IFI35, CAMP, USP18, SGCD, VSIG4, SLC22A15, CDC14A, PATJ, COBLL1, CTSA, VAMP8, ANXA2, LINGO2, ARHGAP26, MANF, PDE4D, COL19A1, EPAS1, ATP5MF, SPATS2, PPP1R16B, ABLIM1, TRPM6, ISG15, DDX3X, CLEC12A, ITK, BCL11B, SIPA1L1, LRRK2, PRSS23, MYBL1, PDE3B, PTPN4, TYMS, FAAH2, FGL2, CMTM2, GLT1D1, VPREB3, PTPRS, PIP4K2A, GPRIN3, RGS2, TAFA2, TMEM164, LYN, NOSIP, RAB31, PGRMC1, CDK2AP2, COX8A, ATP5MJ, MCTP1
Column: gutjnl-75-2-s005.xlsx-Supplementary_table_6-Unnamed_2

Paper: PMC12916473 (part 2 of 2)
